Paper: PMC11681604
Gene lists read by software from the paper's tables and supplementary files (Rummagene). Names were converted to human gene symbols, whatever the organism studied; row order is not kept.

Column: JAH3-13-e035923-s001.pdf-0-miR-6236_target_gene
Genes (37): ANKRD63 ANKS1B ARHGDIA ASGR1 BCL7A CDC42BPG CMC2 CNN1 CSRNP1 CYB5R5 DEPDC5 EPAS1 FOXC2 GAL3ST4 INPP5A IQSEC3 KCNN4 KCTD10 KCTD2 LATS2 LMOD3 ME2 MEIS2 MFRP MPZ MYL6B MYLK NCMAP ONECUT2 PAK2 PDGFA PDXP PRDM12 S1PR5 SLC25A30 SLC26A2 WWOX

Column: JAH3-13-e035923-s001.pdf-2-Unnamed_0
Genes (7): EPAS1 FOXC2 KCTD10 PAK2 PDGFA PDXP S1PR5
